Paper: PMC6086337
Gene lists read by software from the paper's tables and supplementary files (Rummagene). Names were converted to human gene symbols, whatever the organism studied; row order is not kept.

Column: mmc1.docx-1-3; mmc1.docx-2-3
Caption: Supplementary material (supplementary methods, supplementary tables 1 to 9, supplementary acknowledgements)
Genes (48): AKAP11 ANAPC1 ARHGAP1 AXIN1 CCDC170 CDKAL1 CPED1 CPN1 CTNNB1 CYLD DCDC1 FAM9B FOXL1 FUBP3 GALNT3 GPATCH1 HOXC6 HROB INSIG2 KCNMA1 KLHL42 LEKR1 LRP5 MARK3 MBL2 MEF2C MEPE MIMS1 MPP7 NME8 PKDCC RPS6KA5 RSPO3 SMG6 SOST SOX6 SOX9 SP7 SPTBN1 STARD3NL SUPT3H TBXT TMEM263 TNFRSF11B USF3 WLS WNT16 XKR9
